Paper: PMC6064624 (part 1 of 2)
Source: Rummagene, which extracts columns of genes from supplementary tables. Genes are given as human symbols even where the study used another organism, and not in the table's order.

Column: 13046_2018_842_MOESM3_ESM.xls-TM_24h_vs_0h_2_fold_up_genes-Unnamed_9
Caption: the regulation of ER stress resistance and cell metastasis, Mel-RM cells were treated with **3**  Table S1. Differentially expressed genes. (XLS 4331 kb)
Genes (1082): ABCC8, ABCG1, ABI3BP, ACAP1, ACHE, ACP2, ACRBP, ACTL7A, ADAM33, ADAM8, ADAMTS9, ADD3, ADGRB1, ADRA1B, AFAP1L2, AFDN, AGER, AGMAT, AGR2, AHNAK, AHSG, AHSP, AKAP6, AKR1B10, ALAS2, ALDH1L2, ALDH3B1, ALDH4A1, ALDH5A1, ALDH6A1, ALG2, ALOX15, ALS2CL, AMACR, AMIGO2, AMT, AMY1C, ANGPTL1, ANKRA2, ANKRD11, ANKRD22, ANKRD29, ANKRD42, ANO2, ANO9, ANXA2, AOX1, APLF, APOD, AQP1, ARAP2, ARC, AREG, AREL1, ARHGAP25, ARHGAP8, ARHGAP9, ARHGEF2, ARHGEF5, ARHGEF6, ARID1B, ARMC12, ARMC2, ARPP21, ASF1A, ASGR2, ASIC2, ASNS, ASS1, ATF3, ATF4, ATF7IP2, ATL1, ATOH7, ATP2A2, ATP6V0A2, ATRN, AVIL, AZGP1, AZI2, B3GALT2, BACH1, BBC3, BBOF1, BBS1, BCAN, BCAR1, BCKDHB, BCL11A, BCL2, BCL2L11, BCL2L14, BCL7A, BEST1, BEX2, BEX5, BHLHA15, BICRA, BIK, BKGD, BMP7, BMP8B, BRSK2, BSN, BSPRY, C1QTNF5, C1orf162, C22orf15, C2CD4C, C2orf15, C4BPA, C4orf17, C5AR1, C5AR2, C7, CABP5, CACNA1B, CACNA1S, CACNA2D4, CACNB3, CACNG4, CACNG5, CACNG8, CADM2, CALCA, CALCOCO1, CALCOCO2, CALR, CAMTA1, CANX, CAPN13, CAPN9, CAPNS2, CARD8, CARF, CARS1, CASP14, CASQ1, CATSPER4, CAV3, CBLB, CBS, CCDC177, CCDC191, CCDC24, CCL3, CCN2, CCPG1, CD163, CD163L1, CD19, CD300E, CD5, CD55, CD6, CD79B, CD80, CD8A, CD93, CD96, CDC42EP1, CDH10, CDH15, CDH19, CDH2, CDK18, CDK2AP2, CDK5R2, CDKN2A, CDNF, CEACAM3, CEBPA, CEBPB, CEBPE, CEBPG, CEP104, CETN2, CFAP263, CFAP91, CGA, CGB2, CHAT, CHCHD5, CHL1, CHRM4, CHRNA1, CHRNB2, CIMIP1, CIRBP, CISH, CLASRP, CLBA1, CLCF1, CLCNKA, CLDN14, CLEC10A, CLEC4F, CLGN, CLIC4, CLK4, CLRN1, CNIH2, CNKSR1, CNN3, CNR2, CNST, CNTN4, CNTNAP5, COG3, COL11A1, COL13A1, COL15A1, COL19A1, COL26A1, COL6A2, COMP, COX4I2, COX6A1, CPA4, CPLANE2, CPNE6, CRABP1, CRADD, CRCT1, CREG1, CRELD1, CRHR2, CRMP1, CROCC, CRYGA, CSAD, CSH1, CSRP1, CSTA, CTAGE1, CTAGE4, CTH, CTNNA3, CTRC, CTSO, CXCL3, CYBA, CYLD, CYP1A2, CYP3A43, CYP4V2, DAPP1, DCST2, DDIT3, DDIT4, DDOST, DDR2, DERL2, DERL3, DHDH, DHFR2, DIO2, DKK1, DKK3, DLG3, DMAC1, DMRTA1, DMRTB1, DNAAF4, DNAH7, DNAJB11, DNAJB4, DNAJB9, DNAJC10, DNAJC3, DNAJC6, DNER, DPP9, DPYD, DPYSL2, DRC9, DRP2, DTX1, DUOX2, EAF1, ECM2, EDA2R, EDEM1, EDIL3, EEF2KMT, EFEMP2, EFHC1, EGFL8, EGR1, EGR2, EGR3, EGR4, EID3, EIF2S3, ELF1, ELOVL4, ELSPBP1, EMX1, ENTPD7, EOGT, EPB41L4B, EPB42, EPHB6, EPHX2, EPN3, EPPK1, ERAP1, ERBB2, ERBB3, ERLEC1, ERLIN2, ERMAP, ERO1B, ERP44, ERRFI1, ESM1, ESYT1, EVC, EVPL, EXOSC6, F11, F8, FAM135A, FAM161B, FAM171A1, FAM3B, FASLG, FBLIM1, FBN3, FBXL17, FBXO17, FBXO4, FBXO40, FCAR, FES, FFAR4, FGF1, FGF4, FGF8, FGFBP1, FGFR2, FGFRL1, FICD, FKBP11, FLI1, FLRT2, FLRT3, FLT1, FN3K, FNDC3B, FOXA2, FOXD4, FOXP2, FRAS1, FRMD1, FTH1, FTHL17, FUT1, FUT7, FYRD1, GABRP, GAD1, GADD45A, GAL, GAS2, GATM, GCC1, GDAP1L1, GDF2, GFI1B, GFPT1, GGA1, GHRHR, GHSR, GIMAP6, GJA8, GJB3, GLIS1, GLRB, GNG13, GNG3, GOLGA8A, GOLM2, GOLT1A, GOLT1B, GOT1, GPATCH2L, GPC2, GPD1, GPHA2, GPR119, GPR173, GPR25, GPR31, GPR34, GPR37L1, GPR45, GPR50, GPR78, GPRASP1, GPRASP3, GPRC5D, GPSM1, GPT2, GPX2, GRB7, GRID2, GRIK2, GRIN2A, GRM5, GSDMC, GSTA3, GTF2IRD2, GTPBP2, GUCY1A1, H6PD, HAMP, HAND1, HAP1, HCAR2, HCK, HCLS1, HDAC9, HDGFL1, HERPUD1, HFE, HHEX, HHIPL1, HIC1, HIF3A, HKDC1, HLA-DQA1, HNF1B, HNF4A, HOXB8, HOXB9, HOXD3, HRC, HRG, HRK, HSD17B12, HSFX1, HSPA13, HSPA5, HTRA3, HYOU1, IAPP, ICAM5, IDH1, IDNK, IFNA4, IFNL1, IFRD1, IFT27, IGDCC3, IGFBP1, IGFBP3, IL11, IL18BP, IL19, IL1RAPL2, IL1RN, IL20RB, IL21R, IL24, IL2RB, IL6ST, INHA, INHBE, INSL3, IQSEC1, ISLR, ISM2, IZUMO4, JDP2, KCNE1, KCNE5, KCNG1, KCNJ12, KCNK15, KCNK3, KCNK9, KCNQ3, KCNV2, KCTD16, KIAA1614, KIF1A, KIF21B, KIF5A, KIF9, KLF4, KLF5, KLF8, KLHDC1, KLHL18, KLHL2, KLHL3, KLHL32, KLHL4, KLK2, KLK3, KLK5, KMO, KMT2C, KRT13, KRT86, KRTAP3-1, KRTAP4-12, KRTAP5-8, KRTAP5-9, KYNU, L3MBTL2, LAIR1, LAMA1, LAMP5, LAPTM5, LARP1B, LARP6, LAT2, LCE5A, LCLAT1, LCN8, LCORL, LEPR, LGALS12, LGALS7, LGALS9, LHB, LILRA4, LLGL1, LMAN1, LMBRD2, LMO2, LMO4, LMOD1, LNX1, LOX, LOXL3, LOXL4, LPA, LRP10, LRRC15, LTB4R, LTK, LURAP1L, LY6G5C, LY6G6F, LYL1, LYPD3, LZTFL1, MACROH2A2, MAGEB1, MANF, MAP1LC3B, MAP2, MAP2K7, MAP3K7CL, MAP7, MAPK8, MAPK8IP3, MARVELD2, MAS1L, MASP2, MATN2, MATN4, MBNL2, MBNL3, MBOAT7, MCF2L, MCFD2, MCL1, METTL27, MEX3B, MFAP2, MIA2, MICAL2, MINPP1, MIOX, MIS12, MMP1, MMP19, MMP2, MOSMO, MOSPD2, MPEG1, MPL, MROH7, MS4A7, MSC, MST1, MSTO1, MT3, MTCL2, MTHFD2, MUC3A, MUC5AC, MUSK, MX2, MXD4, MYF6, MYH14, MYO1F, MYRF, N4BP2L1, NANOG, NAT2, NAV2, NCOA7, NDRG1, NEB, NECTIN3, NEFM, NEK1, NEK3, NEU4, NEURL2, NF2, NFATC4, NGFR, NIBAN3, NID1, NKX2-3, NLRC5, NLRP1, NME5, NMRK1, NOS1, NOX1, NOX4, NOXA1, NPC1L1, NPHS2, NPY, NPY1R, NR0B2, NR1D2, NR4A2, NR5A2, NRIP2, NRP1, NSG2, NT5E, NTSR1, NUCB2, NXF3, NXPE2, NYX, OGT, OLFML2B, OPA3, OPN1MW, OR10J1, OR11A1, OR12D3, OR1D4, OR1L3, OR2A7, OR2W1, OR3A3, OR51G1, OR52K2, OR5A1, OR5AP2, OR5L2, OR5P2, OR5V1, OR7A17, OR8D2, OR8U1, OS9, OSCAR, OSTC, OTUD1, P2RX1, P2RY13, P4HA2, P4HB, PABPC1L, PAEP, PALD1, PALM, PALMD, PANX3, PAPSS2, PARD6B, PARM1, PARP11, PAX8, PBLD, PCBD2, PCDH1, PCDH9, PCDHGA2, PCDHGA7, PCDHGC5, PCK2, PCNX2, PCNX3, PDCD6, PDE1C, PDE4DIP, PDGFA, PDGFB, PDIA2, PDIA3, PDIA4, PDIA6, PEX2, PEX6, PFN4, PGC, PGM3, PGS1, PHGDH, PHLDA1, PIK3R5, PIP4K2C, PJA2, PKLR, PKP2, PLA2G12B, PLA2G4D, PLAAT1, PLAC8, PLAT, PLCL1, PLEKHA3, PLG, PLPP5, PLSCR4, PLXNB3, PMAIP1, PMEPA1, PON3, POU6F2, PPCS, PPIB, PPM1M, PPP1R3F, PRDM11, PRDM12, PRDM8, PRDX3, PREPL, PRIMA1, PRKAB2, PRKACB, PRM1, PRPF18, PRPH, PRSS16, PSAT1, PSG11, PSG2, PSG8, PSORS1C1, PSPH, PTGER1, PTGER3, PTGIR, PTGS2, PTPDC1, PTPRN, PTX3, PYCR1, RAB40A, RAB4B, RABL2A, RAPSN, RASD2, RASGRP4, RAX, RCAN1, RCC1, REEP3, REG1B, RETNLB, RFTN2, RHBDF1, RHCE, RHOF, RHOV, RIMS4, RIOK3, RIPPLY3, RNASE4, RNASE7, RNF125, RNF13, RNF41, ROBO3, ROBO4, ROPN1L, RPL19, RPL22, RPL23, RPL28, RPL3L, RPS6KL1, RRH, RSRP1, RTN3, RWDD2A, S100A12, S100P, S1PR3, SAA4, SARAF, SBK1, SCARF2, SCG3, SCG5, SCIMP, SCN3B, SCN9A, SCRG1, SCRN3, SDF2L1, SDK1, SDK2, SDS, SEC11C, SEC61A2, SEC63, SECTM1, SEL1L, SELENOS, SEMA3C, SEMA6C, SERP1, SERP2, SERPINA1, SERPINA6, SERPINB8, SERPIND1, SERPINI1, SESN2, SET, SGPL1, SGPP1, SH3BGR, SH3YL1, SHC1, SIRPB2, SIX6, SLC13A3, SLC14A2, SLC16A13, SLC16A4, SLC16A9, SLC17A2, SLC17A3, SLC17A7, SLC1A4, SLC1A5, SLC20A1, SLC22A12, SLC22A15, SLC22A4, SLC23A3, SLC25A47, SLC26A1, SLC26A7, SLC29A3, SLC2A10, SLC2A11, SLC2A5, SLC30A2, SLC30A5, SLC31A1, SLC33A1, SLC35A1, SLC35B1, SLC39A14, SLC3A2, SLC43A2, SLC6A13, SLC6A15, SLC6A16, SLC7A1, SLC7A11, SLC8A3, SLC9A9, SLIT3, SLITRK2, SLITRK6, SLPI, SMG1, SMIM11, SMR3A, SMYD1, SNRPB2, SNX20, SOCS1, SOFU1, SOX17, SOX30, SPACA9, SPATA22, SPATS1, SPDYA, SPINT2, SPMAP2, SPRN, SPRR1B, SPRR2D, SPRY4, SPTBN4, SPTBN5, SSH2, SSR1, SSTR4, ST3GAL3, ST7L, ST8SIA2, STAR, STEAP3, STK32C, STK38L, SUCLA2, SULT4A1, SUMF2, SUN2, SUN5, SVEP1, SYNE1, SYNGR1, SYT11, SYTL1, SYVN1, TAAR2, TAC3, TAFA3, TAGLN3, TARS3, TAS2R10, TAS2R13, TAS2R40, TAS2R50, TAS2R9, TAT, TBC1D32, TBC1D8, TCEA1, TEF, TES, TESMIN, TFE3, TGFA, TGM2, THAP5, THAP6, THBS2, THPO, TIAM1, TICAM2, TIGD4, TIGD6, TLE6, TLK1, TLL1, TLR3, TLR5, TMED2, TMED7, TMEM200A, TMEM35A, TMEM38A, TMEM39A, TMEM41B, TMEM47, TMEM50B, TMEM52, TMEM61, TMEM8B, TMOD2, TMPRSS13, TMPRSS4, TNFRSF18, TNFRSF19, TNNC2, TNP2, TOGARAM1, TOR2A, TP53, TP53AIP1, TP53I11, TRAM1, TRAPPC6B, TREML2, TRIB3, TRIM22, TRIM23, TRIM68, TRIM69, TRIM9, TRPV1, TSC22D2, TSGA10, TSHB, TSLP, TSPAN32, TSPEAR, TSPYL1, TSPYL2, TTC14, TTC17, TTC21B, TTLL3, TTYH1, TUBE1, TVP23B, TXNDC11, UBXN10, UGGT2, UGT2A1, UNC13A, UNC5C, UNC93A, USH1C, USP38, USP6NL, VEGFA, VPREB3, VWA7, WARS1, WDR19, WFDC9, WNK4, WNT1, WNT9B, WSB1, XBP1, XIRP2, XPOT, YIPF5, YIPF6, YPEL2, ZBTB26, ZBTB47, ZCCHC24, ZCCHC7, ZCWPW1, ZDHHC11, ZDHHC21, ZFHX2, ZMYND12, ZNF112, ZNF160, ZNF181, ZNF189, ZNF19, ZNF197, ZNF222, ZNF233, ZNF302, ZNF311, ZNF331, ZNF33A, ZNF33B, ZNF365, ZNF404, ZNF418, ZNF425, ZNF469, ZNF488, ZNF490, ZNF493, ZNF546, ZNF582, ZNF594, ZNF606, ZNF615, ZNF641, ZNF711, ZNF75A, ZNF75D, ZSCAN10, ZSCAN18, ZSCAN31, ZSWIM5, ZXDA

Column: 13046_2018_842_MOESM3_ESM.xls-TM_24h_vs_0h_2_fold_down_genes-Unnamed_9
Caption: the regulation of ER stress resistance and cell metastasis, Mel-RM cells were treated with **3**  Table S1. Differentially expressed genes. (XLS 4331 kb)
Genes (1502): A1CF, A4GALT, AASS, ABAT, ABCC6, ABCD3, ABCG5, ABHD17B, ABL2, ACAD9, ACAT2, ACER1, ACOT12, ACP3, ACP5, ACSS1, ACTC1, ACTG2, ADAM19, ADAMTS10, ADAMTS13, ADAMTS16, ADAMTS3, ADAMTSL1, ADD2, ADGRD2, ADGRG3, ADGRG5, ADGRL1, ADRA1D, AFF1, AFG2A, AHNAK, AIM2, AK5, AKAP12, AKAP13, AKNA, ALDH1A1, ALDH1B1, ALOX5AP, ALPL, ALX3, ALYREF, AMDHD2, AMFR, AMOTL1, ANGPTL2, ANKRD18A, ANKRD36B, ANKRD44, ANKRD9, ANLN, ANP32E, ANXA8, AP1M2, AP1S3, APCS, APLN, APOA4, APOBEC3B, APOBEC3D, APOC1, APOF, APOL2, AQP10, AQP3, AQP5, ARHGAP11A, ARHGAP24, ARHGAP27, ARHGAP28, ARHGAP35, ARHGDIA, ARHGDIB, ARHGDIG, ARHGEF15, ARHGEF39, ARHGEF4, ARID1B, ARID5A, ARID5B, ARL3, ARL4C, ARL4D, ARMH4, ARRB1, ART1, ART3, ARVCF, ASB2, ASF1B, ASPM, ASRGL1, ATAD5, ATCAY, ATF3, ATG4D, ATN1, ATOH8, ATOX1, ATP2B3, ATP5ME, ATP6V0D2, ATP6V1C2, AUNIP, AURKA, AURKB, AZU1, B3GAT2, B3GLCT, B3GNT6, B3GNT8, B4GALT6, BAALC, BACH2, BAIAP2, BAIAP2L2, BARD1, BARHL1, BATF, BATF3, BBS5, BCAR1, BCL2L12, BCL2L14, BCL3, BCO1, BEND3, BFSP2, BGLAP, BID, BIRC5, BIRC7, BLM, BMF, BNC2, BOP1, BRAT1, BRCA1, BRD1, BRF1, BRI3BP, BRSK1, BUB1, BUB1B, C11orf16, C19orf33, C1QL1, C1S, C1orf116, C1orf21, C2, C20orf141, C20orf144, C21orf58, C21orf91, C2CD2, C6orf141, CA1, CA2, CA8, CABIN1, CABLES1, CABP4, CAMK1G, CAPG, CAPN15, CAPN3, CAPN6, CARD11, CARD8, CASP1, CASP7, CASS4, CBR3, CBX1, CCDC8, CCDC88C, CCIN, CCKAR, CCL15, CCL17, CCL21, CCN5, CCNA2, CCNB1, CCNB2, CCNF, CCNQ, CD36, CD3E, CD52, CD59, CD8B, CDC20, CDC25A, CDC25B, CDC25C, CDC42, CDC6, CDC7, CDCA2, CDCA3, CDCA4, CDCA5, CDCA7L, CDCA8, CDH24, CDK2, CDK5R1, CDK5R2, CDKN2C, CDKN3, CDSN, CDT1, CDX1, CEACAM3, CEACAM4, CEACAM7, CELA2B, CEMIP, CENPA, CENPE, CENPF, CENPI, CENPK, CENPM, CENPN, CENPW, CEP128, CEP55, CEP68, CERK, CFLAR, CGAS, CGB1, CHAF1A, CHAF1B, CHCHD6, CHD7, CHEK1, CHEK2, CHRM1, CHRNB1, CHRNB3, CHST4, CHST9, CHTF18, CIAO1, CIDEB, CIMAP1A, CIT, CITED1, CITED4, CKAP2, CKB, CKS1B, CKS2, CLCN5, CLCNKB, CLPB, CLTRN, CMAS, CNOT6, CNPY2, CNTLN, CNTN2, CNTROB, COL5A2, COL8A1, COMTD1, COPRS, CORO1C, CORT, CPAP, CPEB2, CPLX1, CRHBP, CRLF1, CRTC1, CSDC2, CSE1L, CSF3R, CSH1, CSNK1G2, CSTB, CTBP1, CTF1, CTNNB1, CTNND2, CTSS, CTSV, CTTNBP2, CUX2, CXCL1, CXCR5, CXorf38, CYGB, CYP2A7, CYP2B6, CYP2D6, CYP2F1, DAAM2, DAB2IP, DACT1, DAND5, DBI, DCK, DCLK1, DCST1, DCT, DDX19A, DDX39A, DDX46, DDX54, DEFA6, DEFB106A, DEFB123, DENND2A, DENND2B, DEPDC1, DEPDC1B, DERA, DHFR, DIAPH1, DIDO1, DIP2A, DIRAS1, DLGAP1, DLGAP4, DLGAP5, DLL3, DMRT2, DNAH11, DNAJA4, DNAJC27, DNASE2B, DNMT3A, DNMT3B, DOCK2, DOCK3, DPP9, DPYSL3, DPYSL5, DSCC1, DTNA, DTX3L, DTYMK, DUSP10, DUSP16, DUSP3, DYNC1I1, DYNC2I2, DYRK2, E2F1, E2F2, E2F8, EBP, ECE2, ECT2, EEF2K, EFHD1, EFNA3, EGLN3, EHMT2, EIF4E2, ELAC2, ELANE, ELF4, ELL3, ELMO1, EME1, EMID1, EMILIN3, EMP1, ENAH, ENPP1, ENPP6, ENTPD2, ENTPD6, EPAS1, EPB41L4B, EPHA5, EPS8L3, ERAP2, ERBB3, ERG, ERN1, ESCO2, ESPL1, ESR1, ESRRG, ETNPPL, ETS1, ETS2, EVI5L, EVL, EXO1, EXOC3L2, EXOSC2, EXOSC7, EXOSC9, EYA3, EYS, F13A1, FABP5, FAM107A, FAM110D, FAM131C, FAM151A, FAM162A, FAM167B, FAM180A, FAM234B, FAM43A, FAM53B, FANCA, FANCC, FANCD2, FANCG, FAP, FARSB, FASTKD2, FBLN5, FBN1, FBXL19, FBXL7, FBXO2, FBXO31, FBXO5, FCER1G, FCHSD1, FCRL5, FEM1B, FEN1, FFAR2, FGD3, FGD6, FGF16, FGF5, FIRRM, FKBP4, FKBP5, FLCN, FLVCR1, FOLR2, FOS, FOSL2, FOXE3, FOXM1, FOXP4, FRMD4A, FSIP1, FSTL1, FUT6, FXYD2, FXYD3, FXYD4, FZD5, G6PC2, GAB2, GAD1, GAL3ST2, GALNT3, GAREM1, GAS1, GAS2L1, GAS2L3, GCGR, GCM1, GCN1, GDPD5, GEMIN4, GGT1, GGTLC1, GHR, GHRH, GINS2, GINS4, GIP, GJC1, GLA, GLB1, GLDC, GLI3, GLP2R, GLYR1, GM2A, GMIP, GMNN, GMPR, GMPS, GNA15, GNAO1, GNAZ, GNB1L, GNB5, GNG4, GNG7, GNMT, GNRH2, GP1BA, GPBAR1, GPER1, GPHB5, GPI, GPR12, GPR135, GPR137B, GPR146, GPR161, GPR17, GPR18, GPR3, GPR55, GPRC5B, GPSM2, GPX5, GRB14, GREB1, GRIA3, GRIK5, GRK3, GSR, GSTA2, GSTM5, GSTO1, GTF3C2, GTF3C4, GTPBP1, GTSE1, GUCY1A2, H2AC17, H2AC20, H2AC21, H2AX, H2AZ1, H2AZ2, H3C10, H3C15, H3C2, H3C4, H3C6, H3C7, H4C13, H4C2, H4C3, H4C4, HAAO, HACD1, HADH, HAS2, HASPIN, HAUS8, HBA1, HCFC1R1, HCN1, HDAC4, HEG1, HELLS, HEPH, HERC5, HEY2, HFE, HHIPL1, HIC2, HID1, HIF3A, HIPK2, HIRIP3, HIVEP2, HLA-DOA, HLA-DOB, HLA-DQA1, HLTF, HMGA2, HMGB1, HMGB2, HMGN5, HMMR, HNRNPD, HNRNPDL, HNRNPL, HNRNPR, HNRNPU, HOXC5, HOXC9, HPGD, HPS4, HS3ST3A1, HS3ST4, HSD17B1, HSD17B3, HSP90AA1, HSPA12A, HSPA14, HSPA2, HTR1B, HTR1E, HTR3E, HYAL1, ID2, ID4, IDI2, IER5, IFI30, IFIT1, IFITM1, IFT81, IGFBPL1, IGSF10, IL10RA, IL12RB1, IL16, IL17A, IL1R1, IL1R2, IL22RA1, IL27RA, IL32, IL5RA, IL6R, IL9R, ILRUN, IMPA2, IMPDH1, INCENP, INF2, INHBC, INPP5A, INS, INSIG1, IPPK, IQGAP3, IRAG1, IRF4, IRX3, ITGA2B, ITGA9, ITGB1BP1, ITGB1BP2, ITGB2, ITLN2, ITPK1, IVNS1ABP, JADE1, JADE2, JARID2, JAZF1, JPH2, JPT1, KATNAL1, KBTBD2, KCNAB1, KCNC4, KCNE2, KCNE5, KCNG3, KCNH2, KCNH4, KCNH6, KCNIP3, KCNIP4, KCNJ1, KCNJ13, KCNK16, KCNK6, KCNMB1, KCNMB4, KCNN2, KCNQ5, KDR, KHSRP, KIAA0232, KIAA0513, KIAA0930, KIAA1143, KIAA1586, KIAA1755, KIF11, KIF13A, KIF14, KIF15, KIF18A, KIF1A, KIF20A, KIF22, KIF23, KIF24, KIF2C, KIF4A, KIF5A, KIFC1, KIR2DL4, KIR2DS1, KIR3DL1, KIRREL2, KLF6, KLHL13, KLHL14, KLHL25, KLHL4, KLHL6, KLK14, KLK15, KLK3, KLRC1, KMT2A, KNG1, KNL1, KNTC1, KPNA2, KREMEN2, KRT12, KRT27, KRT38, KRTAP12-1, KRTAP2-1, KRTAP4-2, KSR2, L1CAM, LAMA1, LAMP3, LAX1, LBH, LCE2B, LCOR, LCORL, LDHA, LGALS4, LGI3, LGR4, LGR6, LIG1, LILRA1, LIMS2, LMNB1, LNX2, LOC102724197, LOXL2, LPL, LPO, LRFN1, LRP2, LRR1, LRRC41, LRRFIP1, LSM14B, LSM3, LTB4R2, LUM, LXN, LY96, LYPD1, LZTS1, MAD2L1, MAF, MAFB, MAGEC2, MAMDC2, MAN1C1, MAOB, MAP2K6, MAP3K3, MAP3K6, MAP4K1, MAP4K2, MAP7D1, MAPKBP1, MARCKS, MASP2, MASTL, MBD1, MBNL1, MBP, MC1R, MC3R, MCC, MCM10, MCM2, MCM3, MCM4, MCM5, MCM7, MCM8, MCMBP, MDC1, MDGA1, MECOM, MECP2, MEF2B, MELK, METTL9, MFHAS1, MFNG, MGAT5B, MGP, MGST3, MICB, MIGA2, MINDY1, MIS18A, MITF, MKI67, MLANA, MLIP, MLLT6, MLPH, MLXIP, MME, MMP19, MMP21, MMP24, MMP8, MMRN2, MMS22L, MND1, MNX1, MOB3B, MOBP, MPHOSPH6, MPIG6B, MPPE1, MPPED2, MREG, MRGBP, MRPL35, MRPL44, MRPS34, MS4A3, MS4A5, MST1R, MTBP, MTCH2, MTFP1, MTFR2, MTHFD1, MTSS1, MUC12, MVB12B, MVK, MYADM, MYB, MYBL2, MYH10, MYH7B, MYL2, MYL3, MYO10, MYO15B, MYO16, MYO19, MYO1B, MYO1D, MYO5A, MYO5C, MYOG, NACC1, NANOS1, NAPSA, NASP, NAV1, NAV2, NAV3, NBL1, NCAPD3, NCAPG2, NCAPH, NCR3, NCS1, NDC80, NDST1, NDUFB6, NECTIN1, NEDD4L, NEK2, NET1, NEU2, NFATC1, NFKBIA, NHSL3, NIN, NINJ2, NLRP5, NMT2, NOCT, NOTCH2, NPAS2, NPAS4, NPRL3, NPTX1, NR2F1, NR5A1, NR5A2, NRCAM, NRGN, NRIP3, NRM, NRP2, NSD2, NT5DC3, NTN3, NTRK2, NUCKS1, NUDT1, NUDT8, NUF2, NUP205, NUP210, NUP50, NUP58, NUP62, NUP93, NUSAP1, NXPH4, OIP5, OLIG1, OPN1LW, OPRK1, OR10C1, OR1A1, OR1D2, OR1S2, OR2H2, OR4D2, OR4K1, OR4X2, OR51D1, OR51E2, OR52A1, OR5F1, OR8H1, ORC1, ORC6, ORMDL3, OSR2, OXR1, OXTR, P2RX5, P2RY4, P3H2, P3H3, PABPC3, PACSIN1, PADI4, PAICS, PARD6G, PARP2, PASK, PAX3, PAX4, PAX9, PAXIP1, PBK, PBX4, PCDH20, PCDH7, PCDHB5, PCDHB7, PCDHGA12, PCF11, PCGF3, PCLAF, PCLO, PCSK6, PDE4B, PDE4C, PDE4D, PDE4DIP, PDHA1, PEMT, PER3, PERM1, PFKFB2, PGAM1, PGLYRP3, PGLYRP4, PGM5, PHACTR1, PHF19, PHTF2, PI15, PIERCE2, PIEZO2, PIGQ, PIK3CD, PIMREG, PIR, PITPNM2, PITX3, PKMYT1, PKN3, PKNOX2, PLA1A, PLA2G2A, PLA2G4C, PLA2G4F, PLB1, PLCB2, PLCL2, PLCXD2, PLEKHA4, PLEKHA8, PLEKHF2, PLEKHM1, PLEKHO1, PLEKHS1, PLG, PLIN4, PLK1, PLK4, PLPP4, PLXNA1, PLXNA2, PLXNC1, PMEL, PML, PNKD, PNPLA5, POC1A, PODXL2, POLA2, POLD1, POLD2, POLE, POLE2, POLE3, POLQ, POLR2H, POLR3G, POP7, POU5F1, PPARGC1A, PPARGC1B, PPEF1, PPIH, PPM1H, PPP1R14C, PPP1R1A, PPP3R2, PRAM1, PRAME, PRAMEF1, PRC1, PRDM7, PRDM9, PREX1, PRICKLE1, PRIM1, PRIM2, PRKACA, PRMT7, PROP1, PROS1, PRRC2C, PRSS21, PRUNE2, PSCA, PSD, PSD3, PSG6, PSIP1, PSMC2, PSMD1, PSMD3, PSORS1C2, PSPN, PSRC1, PTAFR, PTBP1, PTCH2, PTGDR, PTGER2, PTGFRN, PTMA, PTPN23, PTPN3, PTPN7, PTPRF, PTTG1, PTTG2, PYCARD, PYDC1, QDPR, RAB11FIP4, RAB27A, RAB27B, RAB40C, RAB5C, RACGAP1, RAD18, RAD23A, RAD51, RAD51AP1, RAD51B, RAD54L, RAI1, RANBP1, RANBP3, RANGAP1, RAP2B, RAPGEF1, RASAL2, RASEF, RASGEF1A, RASGEF1C, RASGRP1, RASGRP4, RASSF2, RASSF3, RBBP5, RBL1, RBM25, RCOR1, RDH16, RECQL4, RELT, RERE, RFC2, RFC3, RFC5, RGS1, RGS12, RGS2, RGS4, RHD, RHEBL1, RHOBTB1, RIC1, RIMS4, RIPOR2, RLBP1, RNASE1, RNASEH2A, RNF122, RNF144A, RNF182, RNF213, ROBO2, ROR1, ROR2, RORC, RPA3, RPP25, RPS6KA5, RRM1, RRM2, RRP1B, RSPH14, RSPH6A, RSRC1, RTEL1, RTKN2, RTN4IP1, RTN4RL1, RTN4RL2, RTTN, RUMY1, RUNX1, RUNX2, S100A7, SAC3D1, SACK1A, SACK1D, SAE1, SAFB2, SAPCD2, SCD, SCD5, SCGB1D1, SCGB1D2, SCLY, SCML4, SCN5A, SCUBE2, SDC1, SDR16C5, SEC14L1, SEC16B, SEC62, SECTM1, SEMA3G, SEMA4A, SEMA6A, SERGEF, SERPINB3, SESTD1, SETBP1, SETD7, SETDB2, SETX, SFTA2, SGO1, SGO2, SH3BP4, SH3BP5, SH3GL3, SH3PXD2A, SH3PXD2B, SHCBP1, SHISA2, SIGLEC15, SIGLEC5, SIM1, SIN3B, SIPA1L3, SIRPA, SIRPB1, SKA1, SKA2, SKA3, SKP2, SLA, SLAMF7, SLAMF9, SLC11A1, SLC11A2, SLC12A3, SLC16A10, SLC16A8, SLC18B1, SLC19A1, SLC19A3, SLC1A3, SLC1A7, SLC22A11, SLC25A10, SLC25A24, SLC25A25, SLC27A3, SLC29A1, SLC29A3, SLC29A4, SLC2A4RG, SLC2A5, SLC30A2, SLC30A3, SLC37A2, SLC37A4, SLC38A3, SLC39A11, SLC39A12, SLC39A2, SLC39A4, SLC39A5, SLC4A1, SLC4A4, SLC5A12, SLC6A5, SLC6A7, SLC7A8, SLURP1, SMARCA2, SMC1A, SMC4, SMCR8, SMPD3, SMPX, SMS, SNAI2, SNAP25, SNAPC4, SNCA, SNRNP25, SNRPA, SNRPD1, SNRPF, SNRPG, SNX18, SNX8, SNX9, SOAT1, SOCS3, SOX2, SOX4, SOX8, SPAG5, SPARC, SPATA1, SPATA12, SPATA18, SPATS1, SPC24, SPC25, SPECC1, SPHK1, SPINK1, SPOCD1, SPOCK1, SPON2, SPRR2G, SPRR3, SQOR, SREBF1, SRMS, SRRM1, SRRM2, SRRT, SRSF1, SRSF3, SRSF6, SRSF7, SSH1, SSH2, SSPN, SSTR3, SSX2, ST3GAL4, ST8SIA2, STARD8, STEAP1, STK17B, STMN1, STRA6, STRIP2, SUFU, SUGT1, SULT1C2, SUMO2, SUSD3, SUV39H1, SYAP1, SYNC, SYNCRIP, SYNE2, SYNGR3, SYNJ1, SYT15, SYTL5, TAAR8, TACC1, TACC3, TAGLN2, TARBP2, TAS2R4, TAS2R43, TBC1D7, TBCD, TBCE, TBX10, TBX2, TCEA3, TCF19, TCF3, TCOF1, TEDC1, TEDDM1, TENT5C, TERT, TF, TFCP2, TFEB, TFF3, TGM2, TGM7, TGOLN2, THOP1, THRB, TIA1, TIGD1, TIMELESS, TIMM13, TIMM50, TIMP2, TINAGL1, TK1, TKTL1, TLE1, TLNRD1, TMC8, TMEM185A, TMEM237, TMEM252, TMEM266, TMEM51, TMPO, TMPRSS2, TMPRSS9, TMTC1, TNC, TNFRSF14, TNFRSF8, TNNT3, TNR, TNRC6B, TOMM20L, TOMM40L, TONSL, TOP2A, TP73, TPD52L1, TPI1, TPX2, TRA, TRA2B, TRAF7, TRDMT1, TREX1, TRIM24, TRIM34, TRIM63, TRIO, TRIP13, TROAP, TRPC4, TRPM3, TRPM5, TRPV2, TRPV5, TSGA10IP, TSPAN10, TTBK2, TTC7A, TTF2, TTK, TTLL3, TTPA, TTYH2, TUBA1A, TUBA1B, TUBA1C, TUBA4A, TUBA4B, TUBA8, TUBB, TUBB3, TUBB6, TUBB8, TUT1, TYMS, TYR, TYRP1, UAP1L1, UBE2C, UBE2L3, UBE2S, UBE2T, UBE3C, UBOX5, UBR7, UCK1, UCN2, UCN3, UCP2, UCP3, UGT2B15, UHRF1, UNC93A, UNK, UPK2, UPP1, UQCRFS1, USP39, USP54, UTS2R, VAC14, VAV3, VCAN, VDR, VRK1, VSNL1, VWA5A, WBP2, WDHD1, WDR62, WDR91, WEE1, WFDC1, WHRN, WNK1, XIRP1, XPO6, XRCC2, XRCC3, XYLT1, YTHDC1, ZAN, ZAP70, ZAR1, ZBTB24, ZBTB7A, ZBTB7B, ZC3H13, ZCCHC14, ZDHHC21, ZFAT, ZFP36L2, ZIC5, ZNF106, ZNF107, ZNF280A, ZNF286A, ZNF385D, ZNF467, ZNF480, ZNF493, ZNF506, ZNF541, ZNF587, ZWINT, ZYG11B
